Source: Rummagene, which extracts columns of genes from supplementary tables. Genes are given as human symbols even where the study used another organism, and not in the table's order.

Genes (8): VEGFA, GRHPR, CTNNB1, EMX1, RAG2, RAG1, HBB, AR
Column: mmc4.xlsx-Sheet1-PanelName
Caption: this to generate a synthetic dataset using sequence space from 11 real rhAmpSeq panels (**Table S3**)  Table S3. Description of all synthetically modeled rhAmpSeq panels for on/off-target accuracy validationIncluded information includes the name of the on/off-target multiplex panel (PanelName), the name of the guide (TargetName), the chromosome of the amplicon/guide (AmpliconChr/GudeChr), the starting position of the amplicon/guide position (AmpliconStart/GuideStart), the end position of the amplicon/guide genomic position (AmpliconStop/GuideStop), and the strand of the guide (GuideStrand). All panels refer to genomic coordinates in the hg38 reference genome

Paper: PMC8082044
